Paper: PMC11578089
Source: Rummagene, which extracts columns of genes from supplementary tables. Genes are given as human symbols even where the study used another organism, and not in the table's order.

Column: jvi.01582-24-s0003.txt--Gene
Genes (467): A4GALT, AAR2, ABCA10, ACSL4, ACTMAP, ACTRT2, ADAM19, ADAMDEC1, ADAMTS4, ADAMTS8, ADAMTSL5, ADCK5, ADGRE5, ADNP, ADO, AGMO, AIFM2, AJAP1, AKAP8L, ANKRD33B, AP3M1, APC, AQP3, ARHGAP17, ARHGEF2, ARL6IP1, ARMH4, ARPC4, ARRDC4, ASGR2, ASXL1, ATCAY, ATG4B, ATG4C, ATOSB, ATP2A3, BCHE, BCL2L15, BICRAL, BIRC7, BPIFB1, BTD, BTN2A1, C11orf97, C12orf43, C1QTNF8, C1orf159, C1orf185, C5AR2, CA5A, CA8, CACNA1B, CACNA1D, CAMSAP1, CATSPERG, CBLL2, CC2D2A, CCDC116, CCDC12, CCDC144A, CCDC175, CCDC81, CCL24, CCL25, CCRL2, CD300A, CD3G, CD68, CD69, CDC27, CDH18, CDH23, CDK3, CDKL3, CES3, CETN3, CHADL, CHID1, CHRNA6, CIB2, CISH, CITED1, CKB, CLCNKB, CLDN2, CLDN8, CLN5, CLN6, CMYA5, COL4A2, COL5A3, COPS5, COPZ1, CORO2B, CPLX4, CPNE1, CR1, CREB1, CREB5, CRTC3, CRX, CSN1S1, CTDP1, CTNS, CTSC, CXCR2, CYP2C18, CYP2C8, CYTIP, DAPP1, DCAF17, DCTD, DEFB118, DEFB124, DHH, DLAT, DLK1, DMBT1, DMTN, DNAJC6, DNASE1L1, DNM2, DOK6, DOK7, DQX1, DRC12, DRICH1, DYRK1A, DZIP1, EDEM1, EFCAB3, EHD3, EHHADH, EI24, EMC3, EMC6, EMC8, EP300, EPS8L1, ETV3L, EXOC3L4, EXTL3, EYA1, FAM219B, FAM229B, FAM43A, FBXO28, FBXO47, FCGR2A, FCGR2B, FCN1, FCRL2, FERRY3, FGB, FGD6, FGF18, FGF4, FGFR1, FILIP1, FLNB, FOCAD, FOXA2, FOXD4, FRK, FSD1L, FYCO1, GAL3ST1, GALK2, GDF7, GFRA1, GGA1, GJA3, GMEB2, GOLGA5, GOSR2, GPR15, GPRIN1, GRK5, GSPT2, GSTCD, GYPA, HDIP1, HEATR4, HEATR5B, HELZ2, HIGD1C, HMX3, HNRNPA2B1, HOXD1, HPDL, HSDL1, HTR2B, IFITM10, IGF2BP1, IL17REL, IL1RAP, IL2RG, INCA1, IRAG1, ISCU, ITGB1BP2, IZUMO2, JAK1, JCHAIN, JMJD7, JMJD7-PLA2G4B, JUNB, KAT14, KAT2B, KCNIP3, KCNK9, KDM5A, KLHL3, KLRC3, KRAS, KRTAP13-4, KRTCAP2, KSR2, LCE2C, LDLR, LENEP, LIN37, LIN9, LIX1, LMO4, LMOD1, LRCH4, LRRC43, LRRC8C, LRRFIP1, LRRIQ4, LRRK2, LRTM3, LYSMD1, LZIC, MACC1, MAGEC2, MAGED1, MAN2C1, MAP3K11, MAPK12, MARCHF6, MAX, MBOAT2, MEA1, MED16, MEIS2, MEMO1, METTL25, MGAM, MID2, MLF2, MMP19, MS4A1, MS4A7, MT1F, MTMR1, MVP, MYCL, NECAP1, NEFM, NFXL1, NIPA1, NKX6-3, NLGN1, NPC2, NR2C2, NSMAF, NT5C1A, NUP107, NUP54, NYNRIN, OR10R2, OR2L2, OR5I1, OR8G1, OST4, OSTC, OTP, PABPN1L, PASK, PAX8, PCBP4, PCDHB5, PDCD4, PDCL, PDK4, PER2, PGM2, PHF20L1, PKD2L2, PKIG, PLA2G4E, PLCD1, PLCD3, PLCXD2, PLEKHF2, PLEKHG5, PLOD3, PLS3, PNPLA2, PNPLA5, PPFIBP1, PPHLN1, PROB1, PROK2, PRR23B, PRRG4, PRSS35, PSMB6, PTGES3L, PTPN11, PTPN18, PTPN5, PTPRG, PTRHD1, PTTG2, PTX4, R3HDML, RAB6D, RALBP1, RALYL, RASAL3, RBM12, RCOR3, RETSAT, RHBDD1, RIPOR1, RMDN3, RNF41, RNPEP, ROGDI, RPL10, RPN2, RPRM, RPS4Y1, RRM2, RUSC1, S100A14, S100A2, SACK1G, SCUBE1, SDC4, SEC61A1, SEC61B, SELENOF, SEMA4B, SERINC3, SEZ6L2, SH2D4A, SH2D7, SKI, SLC15A1, SLC16A4, SLC19A1, SLC22A10, SLC22A8, SLC25A45, SLC27A5, SLC35B4, SLC36A4, SLC43A1, SLC6A7, SLF2, SMAD5, SMAGP, SNAI1, SNRK, SNTB2, SOX13, SPAG1, SPAG9, SPOPL, SPRYD7, SPTBN4, SRP14, SRSF10, SRY, SS18L1, SSPN, SSR2, SSR3, ST8SIA4, STAB2, STAT1, STT3A, STT3B, SV2B, SYCP2, TAB1, TAF8, TARBP1, TAX1BP3, TBC1D24, TBXAS1, TCOF1, TDRD6, TECTA, TEKT4, TET3, TFAP4, TFF2, TFF3, TIMM17B, TIPIN, TLR7, TLR9, TMED7, TMEM217, TMEM253, TMEM39A, TMEM39B, TMEM63C, TMEM8B, TMPRSS5, TMX3, TNNC1, TNNI3K, TNPO1, TOLLIP, TPP2, TRAPPC8, TREH, TRUB1, TSPAN14, TSR2, TUBB2A, TWNK, TXNDC12, TXNL1, UBE2Z, UBR1, UBXN1, UBXN6, UNC5D, USP11, USP29, USP36, VAX1, VPS37A, WASHC2C, WNT6, XPO5, YTHDC2, ZBED3, ZCCHC18, ZFP69, ZFPM2, ZFYVE21, ZNF165, ZNF180, ZNF182, ZNF211, ZNF266, ZNF343, ZNF507, ZNF547, ZNF565, ZNF568, ZNF627, ZNF662, ZNF675, ZNF765, ZNF776, ZNF778, ZNF878, ZXDA

Column: jvi.01582-24-s0004.txt--id
Genes (485): A4GALT, AAR2, ABCA10, ACSL4, ACTMAP, ACTRT2, ADAM19, ADAMDEC1, ADAMTS4, ADAMTS8, ADAMTSL5, ADCK5, ADGRE5, ADNP, ADO, AGMO, AIFM2, AJAP1, AKAP8L, ANKRD33B, AP3M1, APC, AQP3, ARHGAP17, ARHGEF2, ARL6IP1, ARMH4, ARPC4, ARRDC4, ASGR2, ASXL1, ATCAY, ATG4B, ATG4C, ATOSB, ATP2A3, BCHE, BCL2L15, BICRAL, BIRC7, BPIFB1, BTD, BTN2A1, C11orf97, C12orf43, C1QTNF8, C1orf159, C1orf185, C5AR2, CA5A, CA8, CACNA1B, CACNA1D, CAMSAP1, CATSPERG, CBLL2, CC2D2A, CCDC116, CCDC12, CCDC144A, CCDC175, CCDC81, CCL24, CCL25, CCRL2, CD300A, CD3G, CD68, CD69, CDC27, CDH18, CDH23, CDK3, CDKL3, CDY2A, CES3, CETN3, CHADL, CHCHD10, CHID1, CHRNA6, CIB2, CISH, CITED1, CKB, CLCNKB, CLDN2, CLDN8, CLK2, CLN5, CLN6, CMYA5, COL4A2, COL5A3, COPS5, COPZ1, CORO2B, CPLX4, CPNE1, CR1, CREB1, CREB5, CRHR1, CRTC3, CRX, CSN1S1, CTDP1, CTNS, CTSC, CXCR2, CYP2C18, CYP2C8, CYTIP, DAPP1, DCAF17, DCTD, DEFB118, DEFB124, DHH, DLAT, DLK1, DMBT1, DMTN, DNAJC6, DNASE1L1, DNM2, DOK6, DOK7, DQX1, DRC12, DRD4, DRICH1, DYRK1A, DZIP1, EDEM1, EFCAB3, EHD3, EHHADH, EI24, EMC3, EMC6, EMC8, EP300, EPS8L1, ETV3L, EXOC3L4, EXTL3, EYA1, FAM219B, FAM229B, FAM43A, FBXO28, FBXO47, FCGR2A, FCGR2B, FCN1, FCRL2, FERRY3, FGB, FGD6, FGF18, FGF4, FGFR1, FILIP1, FLNB, FOCAD, FOXA2, FOXD4, FRK, FSD1L, FYCO1, GAL3ST1, GALK2, GDF7, GFRA1, GGA1, GJA3, GMEB2, GOLGA5, GOSR2, GPR15, GPRIN1, GRK5, GSPT2, GSTCD, GYPA, HDIP1, HEATR4, HEATR5B, HELZ2, HIGD1C, HLA-DOB, HMX3, HNRNPA2B1, HOXD1, HPDL, HSDL1, HTR2B, IFITM10, IGF2BP1, IL17REL, IL1RAP, IL2RG, INCA1, IRAG1, ISCU, ITGB1BP2, IZUMO2, JAK1, JCHAIN, JMJD7, JMJD7-PLA2G4B, JUNB, KAT14, KAT2B, KCNIP3, KCNK9, KDM5A, KLHL3, KLRC3, KRAS, KRTAP1-5, KRTAP10-6, KRTAP13-4, KRTCAP2, KSR2, LCE2C, LDLR, LENEP, LILRB5, LIN37, LIN9, LIX1, LMO4, LMOD1, LRCH4, LRRC43, LRRC8C, LRRFIP1, LRRIQ4, LRRK2, LRTM3, LYSMD1, LZIC, MACC1, MAGEC2, MAGED1, MAN2C1, MAP3K11, MAPK12, MARCHF6, MAX, MBOAT2, MEA1, MED16, MEIS2, MEMO1, METTL25, MGAM, MICA, MID2, MLF2, MMP19, MS4A1, MS4A7, MT1B, MT1F, MTMR1, MVP, MYCL, NAIP, NBPF11, NECAP1, NEFM, NFXL1, NIPA1, NKX6-3, NLGN1, NLRP7, NPC2, NR2C2, NSMAF, NT5C1A, NUP107, NUP54, NYNRIN, OR10R2, OR2L2, OR5I1, OR8G1, OST4, OSTC, OTP, OTUB2, PABPN1L, PASK, PAX8, PCBP4, PCDHB5, PDCD4, PDCL, PDK4, PER2, PGM2, PHF20L1, PKD2L2, PKIG, PLA2G4E, PLCD1, PLCD3, PLCXD2, PLEKHF2, PLEKHG5, PLOD3, PLS3, PNPLA2, PNPLA5, PPFIBP1, PPHLN1, PROB1, PRODH, PROK2, PRR23B, PRRG4, PRSS35, PSMB6, PTGES3L, PTPN11, PTPN18, PTPN5, PTPRG, PTRHD1, PTTG2, PTX4, R3HDML, RALBP1, RALYL, RASAL3, RBM12, RCOR3, RETSAT, RHBDD1, RIPOR1, RMDN3, RNF41, RNPEP, ROGDI, RPL10, RPN2, RPRM, RPS4Y1, RRM2, RSPH10B2, RUSC1, S100A14, S100A2, SACK1G, SCUBE1, SDC4, SEC61A1, SEC61B, SELENOF, SEMA4B, SERINC3, SEZ6L2, SH2D4A, SH2D7, SKI, SLC15A1, SLC16A4, SLC19A1, SLC22A10, SLC22A8, SLC25A45, SLC27A5, SLC2A11, SLC35B4, SLC36A4, SLC43A1, SLC6A7, SLF2, SMAD5, SMAGP, SNAI1, SNRK, SNTB2, SOX13, SPAG1, SPAG9, SPOPL, SPRR2E, SPRYD7, SPTBN4, SRP14, SRSF10, SRY, SS18L1, SSPN, SSR2, SSR3, ST8SIA4, STAB2, STAT1, STT3A, STT3B, SV2B, SYCP2, TAB1, TAF8, TARBP1, TAX1BP3, TBC1D24, TBXAS1, TCOF1, TDRD6, TECTA, TEKT4, TET3, TFAP4, TFF2, TFF3, TIMM17B, TIPIN, TLR7, TLR9, TMED7, TMEM217, TMEM253, TMEM39A, TMEM39B, TMEM63C, TMEM8B, TMPRSS5, TMX3, TNNC1, TNNI3K, TNPO1, TOLLIP, TPP2, TRAPPC8, TREH, TRUB1, TSPAN14, TSR2, TUBB2A, TXNDC12, TXNL1, UBE2Z, UBR1, UBXN1, UBXN6, UNC5D, USP11, USP29, USP36, VAX1, VPS37A, WASHC2C, WNT6, XPO5, YTHDC2, ZBED3, ZCCHC18, ZFP69, ZFPM2, ZFYVE21, ZNF165, ZNF180, ZNF182, ZNF211, ZNF266, ZNF343, ZNF507, ZNF547, ZNF565, ZNF568, ZNF627, ZNF675, ZNF765, ZNF776, ZNF778, ZNF85, ZNF878, ZNHIT3, ZXDA
